Paper: PMC9426617
Source: Rummagene, which extracts columns of genes from supplementary tables. Genes are given as human symbols even where the study used another organism, and not in the table's order.

Column: IMM-166-121-s004.xlsx-Sheet1-Supplemtary_Table_5
Caption: Tconv as measured by the Rhapsody and the SMARTseq technologies (Figure 3 and Table **S5**)  Table S5  Click here for additional data file
Genes (115): ADAR, AHR, ANK3, ANXA5, APOL3, ARL6IP5, ATP6V1G1, BATF, BCL11B, BCL2, BCL6, BIRC3, CALM3, CARD16, CCND2, CD48, CD6, CD69, CD7, CISH, CLIC1, CTLA4, DUSP1, EEF1B2, FAS, FERMT3, FOXP3, FYB1, GAPDH, GBP5, GIMAP2, GIMAP4, GIMAP5, GIMAP7, GPI, GPR171, ICAM1, IFI6, IKZF2, IL10RA, IL12RB2, IL23R, IL2RA, IL2RB, IL2RG, IL32, IL4R, IL7R, IRF1, ISG20, ITGA4, LAT, LGALS1, LTA, LTB, MT-ATP6, MT-ATP8, MT-CO3, MT-CYB, MT-ND2, MT-ND3, MT-ND4, MT-ND4L, MYC, NCF4, NINJ1, OPTN, PAN3, PASK, PGLS, PHF11, PIK3IP1, PIM2, PTPN6, RAC2, REEP5, RGS1, RPA1, RPL27, RPL4, RPS13, RPS24, RPS3A, RPS5, RPS6, RPS9, RTKN2, S100A10, S100A4, SAMD9L, SECISBP2, SELPLG, SH2D2A, SHMT2, STAM, STAT3, STAT4, TAGLN2, TC2N, TCF7, TIGIT, TNFRSF18, TNFRSF1B, TNFRSF4, TNFSF10, TP53I13, TPP1, TRAT1, TRIB2, TXK, UBC, UCP2, UFC1, YWHAB, ZFP36L2

Column: IMM-166-121-s005.xlsx-Tabelle1-Supplementary_Table_2
Caption: GATA3, IL17F, EOMES and NFTAC and for validation using the primers listed in Table **S2**  Table S2  Click here for additional data file
Genes (21): ANXA5, AURKB, BAX, CD7, CTLA4, CXCR3, FOXP3, GAPDH, GIMAP5, ICOS, IL12RB2, IL1R2, IL2RB, IL32, IRF4, LAP3, LGALS1, TCF7, TIGIT, TRAT1, TYMS

Column: IMM-166-121-s009.xlsx-Sheet1-Supplemtary_Table_7
Caption: with markedly higher expression in responding Tregs than responding Tconv (Figure 6b–e and Table **S7**)  Table S7  Click here for additional data file
Genes (174): AHI1, AHNAK, AHR, ALOX5AP, ANXA1, ANXA5, APOBEC3G, ARHGDIB, ARL3, ARL4C, ARPC3, ATP5F1E, ATP6V0E1, ATP6V1G1, BCL11B, BCL2, BCL6, BHLHE40, BZW2, C19orf38, CALM3, CAPG, CAVIN3, CBLB, CCDC141, CCDC50, CCL20, CCL5, CCNB1IP1, CCR2, CCR5, CCR7, CD247, CD27, CD3D, CD3E, CD4, CD40LG, CD48, CD52, CD69, CD7, CD70, CD74, CD83, CD9, CD96, CDK6, CERKL, CHD1L, COX4I1, CSF2, CSTB, CTLA4, CTNNA1, CTSH, CTSL, CTSW, CXCR4, CXCR5, DCUN1D5, DHCR24, DSTN, DUSP4, EGR1, EGR2, EIF3K, ENO1, EVI2B, FAH, FAS, FOXO1, FOXP1, FOXP3, FYB1, GALE, GDE1, GMFG, GNG10, GPR171, GTSF1L, GZMA, GZMB, H3-3A, HAVCR2, HLA-A, HLA-B, HLA-C, ID2, IER3, IFNG, IKZF2, IL12RB2, IL13, IL1R2, IL21, IL22, IL23R, IL24, IL2RA, IL32, IL4, IL7R, ITGA4, ITPR1, JAML, KLRB1, KLRG1, LAG3, LAT, LEF1, LGALS1, LIF, LRRC8C, MCOLN2, MSH6, MT-ND5, MT-ND6, MYC, NAMPT, NCALD, NCR3, NDUFB8, NKG7, NPDC1, OAZ1, PASK, PDCD1, PDE4DIP, PIK3IP1, PRF1, PRRC2C, PSMB9, PSME1, PSME2, RAC2, RALGAPA2, RBMS1, RBPJ, REL, RGS16, ROMO1, RORC, S100A4, SCCPDH, SELL, SERF2, SLC27A2, SMARCA2, SMCO4, SRGN, SRP14, STAT1, STAT3, STAT4, TAF9B, TARP, TBCA, TBX21, TCF7, TGFB1, THEMIS, TIGIT, TMOD1, TMSB10, TNFRSF4, TNFSF10, TNFSF4, TRAT1, TRIB2, TXK, TYMS, YWHAB, ZBED2

Column: IMM-166-121-s008.xlsx-Sheet1-Supplemtary_Table_6
Caption: Treg cells differed markedly from those of the non‐responding cells (Figure 5 and Table **S6**)  Table S6  Click here for additional data file
Genes (169): ABTB1, AHR, AIM2, ANP32E, ANXA5, APOBEC3G, ARL6IP1, ATP5F1C, AURKB, BAX, BCL11B, BCL2, BCL6, BIRC5, BTG1, BTG2, CCL5, CCNB1, CCNB2, CCND2, CCR4, CCR6, CCR7, CCT2, CCT5, CCT6A, CD247, CD37, CD3E, CD4, CD44, CD48, CD5, CD70, CD74, CDC123, CKS2, CSF2, CTLA4, CXCR3, CXCR4, CXCR5, CYC1, CYRIB, DEK, DPP4, DUSP1, DUSP2, DUSP4, DUT, EGR2, EIF4A3, F5, FAS, FOXO1, FOXP3, GAPDH, GIMAP2, GIMAP5, GSTP1, HAPLN3, HAVCR2, HLA-C, HLA-DRA, HLA-E, HLA-F, HMGB2, HMMR, HSPA9, ICOS, IFI44L, IFITM1, IFNG, IKZF2, IL12RB1, IL13, IL15RA, IL18R1, IL18RAP, IL1R2, IL23R, IL2RA, IL32, IL4R, IL7R, IRF4, ITGAE, ITM2B, JUN, JUNB, KLF2, KPNA2, LAP3, LBR, LDHA, LDLRAP1, LGALS1, LGALS3, LTA, LTB, LY9, MAD2L1, MAL, MCM2, MCM3, MCM4, MCM5, MCM6, MDH1, MTCH2, MTHFD1, NAMPT, NINJ2, NUDT21, NUSAP1, PAICS, PCLAF, PCNA, PDCD1, PDE3B, PGGHG, PIK3IP1, PLEKHA5, PSMA4, PTTG1, PTTG2, RBM3, REL, RORA, RORC, RPL34, RPS27, RRM1, RRM2, SELENOM, SESN3, SLC25A5, STAB1, STAT1, STMN1, TBX21, TCF7, TGFB1, TIGIT, TK1, TMEM63A, TNF, TNFRSF14, TNFRSF18, TNFRSF4, TNFRSF8, TNFSF10, TOP2A, TPM4, TPT1, TRIB2, TRIM22, TSC22D3, TXK, TXNDC17, TXNIP, TYMS, UBE2C, VDAC1, YWHAQ, ZBED2, ZFP36, ZFP36L1, ZWINT

Column: IMM-166-121-s003.xlsx-Sheet1-Supplemetary_Table3
Caption: whereas the top genes discriminating responding and non‐responding cells were IL2RA and CTLA4 (Table **S3**)  Table S3  Click here for additional data file
Genes (101): ACAT2, ACOT7, AHR, ASF1B, AURKB, BCL11B, BCL2, BCL6, BIRC5, BTG1, CCL20, CCL5, CCR2, CCR4, CD247, CD27, CD3E, CD52, CD6, CD69, CD7, CD70, CHI3L2, CSF2, CTLA4, CXCL10, CXCR3, CXCR4, DUSP1, DUSP4, DUT, FOXO1, FOXP3, FYB1, GAPDH, GIMAP2, GIMAP5, GMNN, GZMA, GZMB, HMMR, ICOS, IFITM1, IFNG, IKZF2, IL12RB2, IL1R2, IL22, IL23R, IL2RA, IL2RB, IL32, IL7R, IRF4, IRF8, JUN, KPNA2, LAT, LEF1, LGALS1, LIF, MCM2, MCM4, MKI67, MTHFD1, MYC, NINJ2, NUSAP1, PASK, PCLAF, PIK3IP1, PTTG1, PTTG2, RPL13, RPL30, RPL32, RPL34, RPLP2, RPS11, RPS12, RPS27, RPS29, RRM2, STAT1, STAT3, TBX21, TCF7, TGFB1, TIGIT, TK1, TNF, TNFRSF8, TOP2A, TRIB2, TXK, TYMS, UBE2C, UBE2T, VSIR, ZBED2, ZWINT

Column: IMM-166-121-s007.xlsx-Sheet1-Supplemtary_Table_8
Caption: found to discriminate non‐responding Treg from responding Tconv by at least one method (Table **S8**)  Table S8  Click here for additional data file
Genes (211): ACAT2, ACOT7, ADTRP, AHR, AIM2, ANP32E, ANXA5, APOBEC3G, ARL4C, ASF1B, AURKB, B2M, BAX, BCL11B, BCL2, BCL6, BIN2, BIRC5, BTG1, BTG2, BTN3A1, CCL20, CCL5, CCNB1, CCNB2, CCND2, CCR2, CCR4, CCR5, CCR6, CCR7, CCT2, CCT5, CCT6A, CD247, CD27, CD37, CD3E, CD4, CD40, CD44, CD48, CD5, CD52, CD7, CD70, CD74, CD9, CSE1L, CSF2, CTLA4, CTSH, CXCR3, CXCR4, CXCR5, CXCR6, DEK, DPP4, DUSP1, DUSP2, DUSP4, DUT, EBP, EGR1, EGR2, EPSTI1, F5, FCMR, FEN1, FOSB, FOXO1, FOXP3, FYB1, FYN, GAPDH, GBP5, GIMAP2, GIMAP4, GIMAP5, GINS2, GMNN, GPR155, GZMA, GZMB, HAPLN3, HAVCR2, HLA-E, HLA-F, HMGB2, HMMR, HSPA9, ICOS, IER3, IFITM1, IFNG, IFNGR1, IKZF2, IL10RA, IL12RB1, IL12RB2, IL13, IL17A, IL18RAP, IL2, IL21, IL22, IL2RB, IL32, IL4, IL4R, IL6R, IL7R, IL9, IMPDH2, INSIG1, IRF1, IRF4, ISG20, ITGA4, ITGAE, ITM2B, JUN, JUNB, KLF2, KLRB1, KLRG1, KPNA2, LAG3, LAP3, LAT, LDLRAP1, LEF1, LGALS1, LGALS3, LIF, LTA, LTB, MAF, MAL, MCM2, MCM3, MCM4, MCM5, MCM6, MCM7, MTCH2, MTHFD1, MYC, NAMPT, NKG7, NUDT21, NUDT5, NUSAP1, PAICS, PBXIP1, PCLAF, PCNA, PDCD1, PHF11, PIK3IP1, PTTG2, REL, RGS16, RORA, RORC, RPS27, RRM1, RRM2, RTKN2, SAMD9L, SELL, SELPLG, SESN3, SLBP, SNRNP40, SOCS3, STAT1, STAT3, STAT4, STMN1, SYNE2, TARP, TBX21, TCF7, TGFB1, TIGIT, TK1, TMEM63A, TMX1, TNF, TNFRSF14, TNFRSF18, TNFRSF4, TNFRSF8, TNFSF10, TOP2A, TPM4, TRAT1, TRIB2, TRIM22, TSC22D3, TUBA1B, TXK, TXNIP, TYMS, UBE2C, UBE2T, YWHAQ, ZBED2, ZFP36, ZWINT
